Gene lists read by software from the paper's tables and supplementary files (Rummagene). Names were converted to human gene symbols, whatever the organism studied; row order is not kept.

Genes (14): TMEM158, RTP3, ANO1, TMEM45B, TMEM140, TMEM25, TMEM88, NDC1, TMEM176A, TMEM14A, TMEM97, TMEM205, TMEM45A, TMEM98
Column: fphar-09-01345.nxml--TMEM
Caption: role and localization of TMEM proteins, many of them are implicated in cancer (Table **1**)  List of TMEM proteins involved in cancerTMEM25TMEM7TMEM176ATMEM97TMEM48TMEM45ATMEM16ATMEM140TMEM158TMEM14ATMEM88TMEM45BTMEM205TMEM98

Paper: PMC6291505
